Gene lists read by software from the paper's tables and supplementary files (Rummagene). Names were converted to human gene symbols, whatever the organism studied; row order is not kept.

Genes (252): RPS9, DDX46, ZNF207, IGFBP2, CPSF1, MDN1, NUDT4, BMPR1A, PHB1, NR1D1, WBP11, VWCE, PSMB2, TRPV6, RPS11, RPS7, DYNC1I2, HNRNPC, LSM5, PDE1B, CILK1, SCRG1, RPL17, PRPF19, SRRT, RAN, CCNB3, DHX9, LSM4, KLHL14, DUSP7, NCOR2, DDX18, RPL6, ZC2HC1C, NUDT21, RFC4, SF3B2, PAPOLA, RPL5, PSMD8, VCP, GREM1, SUPT6H, SNRPG, RPL9, CDC5L, ZNF471, ITGA2, RPS8, USP39, PSMB4, POMGNT2, POLA1, RPLP1, CCT6A, DDX49, SEM1, SF3A1, MS4A13, TM7SF2, BUB1B, GRIN2C, SUPT5H, ARCN1, ERCC6L, RPS3, SNRNP200, SNRPD2, ST18, LSM6, SF3B3, RPL17-C18orf32, RPL27, RPL7, SNRNP70, RGS18, RPL37, RPS14, KPNB1, PSMA1, RANBP2, AURKB, RPRD1A, SF3A2, EXOSC10, ATP6V0D1, RPL36, NACA, PSMD11, CDK11A, RRM1, LDHC, RPS4X, CSE1L, RPS15A, PRPF8, PRPF18, AQR, DDX41, RPTOR, SRSF1, PSMD6, EIF3I, RPS29, DAPK1, PSMC4, PSMD3, PSMD7, PRPF31, U2AF2, TEKT2, U2AF1, EIF4A3, UBA1, NEDD8, RPL12, CDC40, PHF5A, RPL32, NLN, PSMC2, RPL39, PSMC3, ANAPC4, RILPL2, RPL19, RPL23, RPSA, BDKRB1, DDR2, TLR9, TSG101, RPS27A, PLK1, PLRG1, IRS4, PSMA3, POLR2I, COPZ1, RBM17, RPL37A, MTREX, RPL35A, LY96, DDR1, COPS2, RPL3, RPS17, NUP98, RPS19, RPL18, PRPF3, CLTC, EIF3A, RPL35, EEF2, NXF1, ISG20, SNU13, RAD51, CMTM3, GTF3C4, RPL34, PRDM16, RPL18A, RPS6, DNM2, CDK11B, UBB, POLR2A, PTPN9, NCBP1, KICS2, RPS13, CHEK1, RPS12, DYNC1H1, EIF5B, INTS9, TXK, ERH, POLR2D, RFTN1, NUP133, CENPO, PCBP2, ADGRG4, RPL4, NUP205, RPL23A, RTF1, SPINT2, TMOD3, RPLP0, TIE1, SMARCC1, RPL31, EIF2S2, RUVBL2, EFTUD2, ATP5MJ, KARS1, ALG10B, XAB2, TUBA1C, SNRNP27, HSPG2, CHD4, GPC6, COPA, PSMD12, RPS20, SF3B5, PABPN1, HAPSTR1, RPL14, NUP93, RPL10A, HYCC1, SF3B1, SFPQ, RPL10, KCNC3, FUT9, RPL30, OR51E1, HNRNPM, ECT2, ALYREF, EIF1AX, HSPA9, PHB2, HNRNPU, PRPF38A, LSM3, EIF3G, INSR, MPL, RPL11, LCN10, RBMXL1, RXYLT1, MED30, SMC2, PSMA6, RPS3A, SDAD1, PSMD1, SNRPE, RPS25, MYO3B
Column: 41467_2017_2395_MOESM4_ESM.xlsx-Cancer_genes-Sources
Caption: furzeri (b) and mouse (c). The corresponding test statistics are provided in Supplementary Data **1**  Supplementary Data 1

Genes (293): AFDN, VPS13A, CPEB2, MOAP1, CUL3, TBX3, CHD2, BIRC6, NPM1, ABCA10, SRSF11, PPM1D, KCNT2, PTCH1, ACVR2A, ASXL1, AMBRA1, C2CD5, FOSL2, VHL, LUC7L3, DOP1A, MAGED1, CDKN1B, BICRA, SMAD4, HMCN1, NF2, DENND6A, FOXA1, MYO6, MAP3K1, EP300, SCRN3, PPP3CC, FANCM, RNF43, CCDC88A, BRD7, HLA-A, KMT2D, MTFR1L, PIK3R1, RBM26, GPS2, ZNRF3, WBP1, KBTBD7, HGF, ATG5, KDM5C, CACUL1, SUZ12, TCF12, INO80, ARID2, GAPVD1, TNRC6B, DDX3X, SLC23A2, TGFBR2, NF1, HDAC2, ASXL2, CCNQ, PEX2, ARID1A, RXRB, TYRP1, CSNK2A1, B2M, IDH2, WDR47, ARHGAP35, EPB41L4A, STK11, COL4A2, HNF1A, AFF4, WWC2, JMJD1C, DIP2C, THRAP3, PHACTR4, TCF7L2, CBFB, RPL22, AMER1, SOX21, SPRED2, TMPO, RPL5, APC, DAAM1, GGNBP2, ZMYM4, SNRPN, NOTCH2, YLPM1, DNER, CASP8, ZBTB18, CHD3, PSIP1, FUBP1, IFNGR2, HLA-B, BTG3, COQ9, PTPRK, TET2, CSDE1, STX7, ZNF319, RUFY2, SMARCA1, FAS, NIPBL, SIK3, CLGN, SOX9, RBBP6, BRWD3, B3GNT5, KEAP1, FAT1, RB1, SEC22A, DACH1, CDH1, CCAR1, NFATC4, CHD8, MAP2K4, CDKN1A, CEBPA, CYLD, CDK12, NCOR2, USP28, SPATA6, MEN1, ZFP36L2, MKRN1, CDC50A, PBRM1, RBM15, ARHGAP5, BCL10, ZNF750, AOAH, INPPL1, MBD6, SETD2, PLEKHA6, NUP98, RGS12, UPF3B, ELF3, PNISR, GPR174, KHDC4, RBMX, TRAF3, BABAM2, DYRK1A, KANSL1, NAA25, ZC3H13, TBL1XR1, KDM6A, RUNX1, NEK9, TP53, IL32, SESTD1, PTEN, HS6ST1, TBC1D10C, ID3, CTDNEP1, STAG2, ZMYM3, CREBBP, TAOK1, RBM10, BAP1, CTCF, RASA1, CNOT3, RAPGEF6, NCOR1, DPY19L4, ANKRD46, CD58, MGA, RPL18, GSE1, CDKN2A, ZFP36L1, BTBD7, KMT2A, CCDC38, MBD1, AMOT, PABPC3, ADAMTS19, HNRNPD, EXO5, KMT2B, SFPQ, MED23, SIN3A, EIF2AK3, TNIK, RIMS2, MYO1B, GATA3, GNPTAB, ACVR1B, SMAD2, IWS1, SPRED1, NSD1, PHF6, CCDC120, BRCA1, LEMD2, ATRX, ELOA, WDR33, TP53BP1, TRIP12, TMCO2, ARID1B, LDB1, HLA-DRB1, MAP3K4, CIC, TEX11, USP9X, UGT2A2, DUSP16, CERK, NOTCH1, PRKRA, RERE, BCOR, PLEKHM3, ZC3H18, SMC4, BMPR2, THUMPD3, LIMCH1, RAD21, SPSB2, GGCT, ATM, KDM3B, ATR, ATAD2, HAUS8, RNF111, KMT2C, ZNF318, HERC1, PCDH7, SMARCB1, BAX, PUS7, BRCA2, WT1, ZNF292, PRPF40A, ZNF234, UBR5, AXIN1, DEPDC5, CTNND1, SMARCA4, DNMT3A, WAC, GIGYF2, COL8A2, AJUBA, ANO3, EPHA2, EMG1, SPCS1, PRRC2C, FBXW7, LARP4B, CDC27
Column: 41467_2017_2395_MOESM4_ESM.xlsx-Cancer_genes-Unnamed_2
Caption: furzeri (b) and mouse (c). The corresponding test statistics are provided in Supplementary Data **1**  Supplementary Data 1

Genes (339): PRSS51, EPHX2, FAM167A, FGFR1, PHF11, R3HCC1, TUSC3, IFNA8, TAFA5, IFNA10, VGLL4, CCDC25, FOXP1, EXTL3, MTUS1, MED4, INTS9, DEFB130A, ADRA1A, ESD, ATP6V1B2, ME2, KBTBD11, HR, NUDT18, IFNA7, ZNF395, SHBG, SH2D4A, PRAG1, EFNB3, TDRP, UBXN8, IZUMO3, BIN3, C8orf58, STAR, DMTN, ADAM9, DOK2, IFNA13, D2HGDH, DCTN6, DEFB104A, WDFY2, FBXO25, LINGO2, DEFB106B, NAALADL2, PLEKHA2, ZNF596, SERPINE3, GFRA2, PDLIM2, CPB2, FDFT1, POFUT3, HTRA4, STMN4, PLPP5, RUBCNL, KPNA3, LZTS1, SORBS3, DEFB4A, INTS6, MAK16, DEFB103B, CCAR2, IFNA17, TRMT9B, ATAD1, PPP3CC, CDH13, GAL3ST2, PTPRD, ADAM28, DEFB136, DMD, RNLS, SUCLA2, PRKN, GSR, PDE4D, ADRB3, OR4F21, DPYSL2, LONRF1, ZNF705D, SPRYD7, TP53, DLGAP2, TEX15, WWC2, PPP2R2A, XKR6, CLN8, CYSLTR2, IFNE, NEFL, DTYMK, DEFB134, EBPL, FHIP2B, PPP1R3B, PBK, INTS10, RAB11FIP1, KAT6A, DEFA4, ATG4B, PHYHIP, PINX1, TNFRSF10C, SERP2, VPS37A, ADGRA2, C8orf74, TRIM35, ZNF703, WWOX, GATA4, ERLIN2, REEP4, IFNA1, PIWIL2, IRF2, RCBTB2, NEIL2, CDCA2, SIAH3, ERI1, SLC35G5, NUGGC, NPM2, MFHAS1, SARAF, MOB3B, LOXL2, DEFB1, RB1, DLEU7, LRCH1, LSAMP, SCARA3, WRAP53, NEFM, ARHGEF10, EQTN, FAM86B1, KCNRG, SGCZ, DEFB105B, DEFB105A, C13orf42, ESCO2, LPAR6, DDHD2, KIF13B, IFNB1, TUSC1, DUSP26, ITM2B, CAAP1, KLLN, MTAP, PTK2B, SMIM2, THAP4, ZC3H13, MCPH1, ADAMDEC1, EIF4EBP1, FZD3, PNOC, DEFB107B, MLLT3, PLPBP, BNIP3L, C8orf48, TEK, RCBTB1, ASAH1, HACD4, DEFB104B, SMIM18, CHMP7, DEFB107A, KLHL9, ZDHHC2, TNFRSF10D, TENM3, MSR1, PDGFRL, GMDS, MSRA, NAT2, DEFA5, PRSS55, GNRH1, IFNA14, AGPAT5, IFNA2, RNASEH2B, USP17L2, BLK, SLC18A1, IFNA5, CAB39L, LGI3, TRIM13, DEFB135, MTMR9, RNF122, NRG1, SPAG11B, BMP1, TTI2, CTSB, BOK, TNFRSF10B, DUSP4, SAT2, CHRNA2, EBF2, LCP1, FAT1, ADAM32, ERICH1, IFNA16, ANGPT2, DEFA1B, NECTIN1, DMRTA1, CLDN23, NKAIN2, GOT1L1, WRN, DEFB106A, HMBOX1, KCNU1, ASH2L, ARL11, HTR2A, MICU3, PNMA2, MYOM2, UNC5D, PSD3, NUDT15, MBOAT4, SETDB2, POLR3D, CLU, PTEN, ELP3, SMAD4, NEU4, FAM86B2, RBPMS, DEFA6, GTF2E2, PURG, XPO7, TM2D2, KCTD9, NAT1, LETM2, BAG4, CNOT7, CDKN2A, DEFA1, LSM1, FOCAD, ADAM7, PEBP4, SOX7, ELAVL2, IFNA6, LRP1B, DOCK5, EGR3, MLNR, DEFA3, DHRS12, TNKS, RP1L1, SCARA5, MTMR7, CCSER1, FGF17, CDKN2B, PLAA, SPAG11A, FGF20, IFNW1, PPP2CB, FAM124A, FBXO16, LPL, ENTPD4, CSMD1, LEPROTL1, FGL1, NSD3, NCKAP5, ZNF705B, ING5, SLC7A2, MACROD2, IFNA4, LRRC63, FNDC3A, PCM1, CSGALNACT1, IFT74, RHOBTB2, DNAH2, SLC25A37, CDADC1, LRRC19, IFNK, ZNF705G, BRF2, ELAC1, TNFRSF10A, XKR5, SFTPC, DEFB103A, FHIT, IFNA21, ATP1B2, STC1, PDCD1, SLC39A14, FXR2, DEFB4B, DLC1, TACC1
Column: 41467_2017_2395_MOESM4_ESM.xlsx-Copy_number_variations-Source_See_Supplementary_Material_S5_2
Caption: furzeri (b) and mouse (c). The corresponding test statistics are provided in Supplementary Data **1**  Supplementary Data 1

Genes (324): INTS6, CCSER1, DMTN, STAR, HR, CAB39L, FBXO25, TTI2, MSR1, DMRTA1, OR4F21, LPAR6, SFTPC, ITM2B, ATP6V1B2, RNF122, ERLIN2, GATA4, POLR3D, IFNA5, CSMD1, EBPL, IFNA21, IFNW1, PRKN, GOT1L1, WWC2, DUSP26, REEP4, SORBS3, CLDN23, KIF13B, NEIL2, ATAD1, WRAP53, D2HGDH, PRSS55, MTMR9, PHF11, NRG1, XPO7, DEFB130A, LGI3, TRIM13, ASH2L, LETM2, PCM1, EFNB3, MOB3B, SPAG11A, DTYMK, LSM1, IFNA8, RB1, LINGO2, USP17L2, PDLIM2, R3HCC1, GNRH1, ATG4B, GMDS, LONRF1, STMN4, TNFRSF10B, CLU, SETDB2, DEFB103B, EPHX2, DPYSL2, BOK, FGF20, CDKN2A, KAT6A, SHBG, ANGPT2, ZNF705B, TM2D2, RNLS, ME2, NUDT15, KLHL9, FDFT1, ASAH1, NAT2, UNC5D, SPRYD7, MTUS1, DCTN6, IFNA14, FAM124A, WRN, TP53, MSRA, INTS9, LRCH1, MED4, IFNE, SAT2, BLK, POFUT3, ZNF703, TNKS, RCBTB1, DEFA1, PTPRD, SH2D4A, FXR2, RAB11FIP1, SLC39A14, HTRA4, DEFB134, CHMP7, FBXO16, ENTPD4, CCDC25, TACC1, MLNR, CTSB, IFNB1, PLAA, GSR, TEX15, C8orf48, VPS37A, DDHD2, WWOX, IFNA17, INTS10, LSAMP, SCARA5, PPP2CB, XKR5, BRF2, FOCAD, CDKN2B, SLC35G5, TENM3, DEFB106A, ATP1B2, RHOBTB2, NKAIN2, XKR6, FGF17, SERP2, FOXP1, RP1L1, FGL1, CDCA2, ARL11, LRP1B, BMP1, NEU4, MACROD2, TUSC3, PRSS51, SMAD4, PPP3CC, PHYHIP, DEFB1, DOCK5, LRRC63, CNOT7, IFNK, SMIM18, ZDHHC2, FZD3, KCNU1, IZUMO3, MFHAS1, ZNF395, GFRA2, PTEN, CLN8, PDGFRL, DEFA3, PBK, C13orf42, IFNA1, ZNF705G, LZTS1, PSD3, MTAP, RBPMS, IFNA10, UBXN8, LCP1, KPNA3, PEBP4, ADAM32, FAM86B2, SLC18A1, ELP3, NCKAP5, DNAH2, IFNA6, C8orf74, NPM2, PPP2R2A, PDE4D, GTF2E2, ADRB3, LOXL2, DEFB130B, ZNF596, IFNA7, FAM86B1, HMBOX1, MCPH1, DEFA4, TEK, ELAVL2, DEFB136, PNOC, TNFRSF10C, DEFA6, AGPAT5, TAFA5, SUCLA2, DEFB107A, NUGGC, ELAC1, FAT1, NEFL, PLEKHA2, CSGALNACT1, EBF2, SLC7A2, DEFB105A, IRF2, GAL3ST2, IFNA4, PPP1R3B, ADAMDEC1, EIF4EBP1, PNMA2, LEPROTL1, EQTN, IFT74, VGLL4, FNDC3A, PURG, EXTL3, FHIT, DEFA5, DMD, KLLN, NAALADL2, LPL, ARHGEF10, ESCO2, ERICH1, SMIM2, PIWIL2, BIN3, MLLT3, NUDT18, DEFB4B, RCBTB2, PLPBP, ZNF705D, LRRC19, IFNA13, BAG4, FHIP2B, ERI1, SIAH3, TNFRSF10A, CYSLTR2, C8orf58, DEFB135, PINX1, CAAP1, ADAM7, FGFR1, KCTD9, IFNA16, CHRNA2, DHRS12, TRMT9B, TDRP, KCNRG, TNFRSF10D, SGCZ, CDH13, SOX7, SERPINE3, IFNA2, TRIM35, ESD, DUSP4, DLC1, RNASEH2B, MICU3, THAP4, DLEU7, ADAM28, MAK16, NAT1, DEFB103A, WDFY2, CPB2, ING5, DOK2, DEFB4A, ZC3H13, EGR3, TUSC1, SLC25A37, DEFA1B, MTMR7, DEFB104A, RUBCNL, NSD3, FAM167A, STC1, CDADC1, ADRA1A, BNIP3L, HTR2A, PTK2B, MBOAT4, NECTIN1, SCARA3, NEFM
Column: 41467_2017_2395_MOESM4_ESM.xlsx-Copy_number_variations-Unnamed_1
Caption: furzeri (b) and mouse (c). The corresponding test statistics are provided in Supplementary Data **1**  Supplementary Data 1

Genes (886): TEX2, RENBP, PSMD2, KRT18, CKAP2, LRRN4, UNC93B1, CCAR1, TPST1, ANTXR2, CLIP3, PCGF6, TYMS, KPNA3, HMBOX1, SLU7, NIBAN2, EIF4G2, PRKN, ANXA1, MAP4K3, EXO1, FBXW4, SLC7A7, NDUFS2, IGF2BP1, KPNB1, PSMD11, SLC35A5, RASSF4, DLGAP5, PLP2, PLP1, EPHB3, PDIA6, CDKN2B, COX10, LRRC47, LYSMD2, ADORA2B, APC, HEXB, USP25, CHCHD5, NUF2, FBXO5, DRAM1, PARP12, HSPB1, NUSAP1, MORC2, SEPTIN8, IREB2, ARL6IP5, LMNB2, SMOC2, CTSS, AURKA, RAB11FIP5, BUB1, GALM, CRISPLD2, NDC80, BST1, INPP4A, ACSF3, SRD5A1, MRPS2, PLEKHO2, NIF3L1, HPS5, SP100, PDSS2, PARVG, FLCN, LMO7, NAPSA, LIG1, CD53, BLNK, HMOX1, VIM, BTBD6, ADAMTS16, TSC1, CENPA, TOP1, NCKAP1L, CARS1, TDG, SRBD1, NCAPG, TIMM50, STMN1, CD63, ATF3, CYC1, ANXA11, MR1, H2AZ2, ALOX5AP, GPR65, PARD6G, SDCBP2, KNL1, CBX1, THAP12, RALA, DNAJB14, MCTP1, TMEM192, CD302, TRAP1, ZBTB21, TERT, IGF2BP2, INSIG1, IL2RB, PIDD1, ATP5F1A, CENPF, CD68, NECTIN1, CYBB, HEPACAM2, TWSG1, IFIH1, SMC4, TRAF4, NCAPH, ELN, CD209, TIAL1, CS, PRC1, NHSL1, SMARCAL1, COL11A1, PPP1R12C, MAP3K6, DTL, CLCN7, ALDH7A1, FASN, NFE2L2, GPR137B, FOXM1, C7, CENPL, SMARCE1, F2R, KAT2A, SKA3, GZMM, PRLR, SNAPIN, GIPC1, EVA1C, POLE, CLSPN, NUP205, EFEMP1, PDS5B, SLBP, CDK1, BATF2, MYOM1, HGF, SNRPD2, TMEM268, COX5A, GADD45B, SAE1, MTMR4, CLPP, ARMC6, SNRPF, RASSF7, RETREG1, PHAX, RCBTB1, MISO1, STEAP4, ANXA3, PFN2, ORC5, BACH2, SYTL3, CHCHD2, PSMB7, CMKLR1, SNRPA1, STRBP, CIPC, ELL2, SNX20, SLC25A28, CREBL2, COL5A3, SLC12A9, SEPHS1, TCF21, TASP1, E2F8, HNMT, ACP1, NISCH, SIGLEC1, APBA1, RUVBL2, NUP133, LIMD2, MRPL9, RELB, CCDC88B, RAD54B, ABHD14B, RAB30, CD22, MIS18BP1, ECM1, LSM12, SNU13, HAUS3, IL6R, PA2G4, LAMC2, CPAP, CENPH, CASP4, CH25H, SUZ12, GLCE, KMT5C, PLK4, EZH2, TKTL2, TSPAN4, BIRC5, MARCO, SLC2A6, HSPD1, C1QC, LYN, ASPM, FAAP24, GPR84, AMMECR1, PLIN4, CLNS1A, GPAT2, ABCA6, HAVCR2, CCNE2, NFAM1, HADHA, DIAPH3, ESCO2, CIART, DNAJB11, CENPT, PROX1, JAK3, DESI1, HVCN1, PSMA4, RBM10, CSF2RB, DPP9, IRF8, CFB, RAD51, DRC8, ADAM8, ITGAM, MIX23, CSTF2, CCDC146, GPC2, DHX58, CFL1, TESC, SLC16A1, ZEB2, PHF11, OSMR, CHMP6, EXOSC4, HELLS, ACVRL1, MXD3, PTP4A1, INPP5D, PIK3IP1, CPSF2, MAFF, TMEM41B, RHBDF1, TPX2, APBB1IP, PPP1R14B, KANSL3, SKA1, MCM5, USP14, MCL1, RPIA, FHIP2B, PPP4R2, KLF6, QARS1, IPO8, DDB2, JUND, RANBP1, TCN2, AURKAIP1, TMEM67, DUS1L, FASTKD2, PLK1, PTGIR, ABCB10, PSTPIP1, HDHD5, NFKBIA, COL4A2, RTKN2, CDC45, ANO1, IFT38, RAB8A, PDZRN3, RAB3D, IGFBP6, DHX9, TK1, PPP1R18, WWC1, DPY19L1, IGF2BP3, MYBL2, MIPEP, STK32B, C3, LTBR, MAPRE1, LASP1, NUB1, TIMP2, AARS1, C5AR1, SPART, TET3, NCF1, ERCC6L, OPA1, MRPL37, SOCS3, NSFL1C, ALDH1L2, SFXN1, NUP210, DYRK2, C1QA, STIL, SPRY1, GSTM1, PIR, E2F3, PLCD3, GMIP, HBS1L, MAFK, CCNG1, ARRDC2, DUSP22, EWSR1, MCM7, SSPN, TCP11L1, APOD, CCNB1, CXCR3, TNS3, PTGES, GAS2L1, SP4, ARHGAP25, ACAP2, TLR9, CDK8, NAIP, TNFAIP3, CCNF, C1R, TNFSF13B, PIP4K2A, YWHAE, IL12B, OSBPL2, COXFA4L3, SMARCAD1, PTAFR, NDRG1, PIK3R5, CHMP5, OIP5, STOM, RASGRP2, UBE2C, SLC35E4, TBC1D16, PC, GALNT4, HMMR, PTK7, PWWP2B, MFAP5, GBA1, ZAP70, CD14, DUSP5, CARD11, PARP10, PNPLA6, SLCO5A1, LRPPRC, CHRNA2, CTSO, P2RX7, SFMBT1, ITGAL, BCL7A, EDC4, CENPI, CRIP1, PRKCSH, TUBG1, KLHL2, CFLAR, LMBRD2, SIRPA, GPAM, ATP5F1B, CDC7, LTB4R, ADM, SERPINE1, SCUBE3, GALNT15, TAP1, TAMALIN, DENR, KIAA0513, SPC24, PPT2, CD274, HSF2, SLAMF8, RAI2, CD2, SLC8B1, EPN2, ASPA, TTC5, TAF2, TLR8, U2AF2, BLMH, PDE7A, MANF, GLRX5, NUP50, KIF2C, ORC2, NEK2, CSE1L, CCNT2, CCDC149, IRF4, CYBA, KHDRBS1, FASTKD4, PSMB9, TUFT1, TPP1, UGGT2, ATAD2B, EFEMP2, TIPIN, HYOU1, ABCD3, GK, SGSM1, RTN4IP1, TLR7, ADHFE1, KBTBD8, PADI2, LARS2, PYROXD1, CPNE1, PBXIP1, PHF1, LSM6, CEP135, KDELR3, PSMC4, TMEM230, STAT1, SLC15A3, SLC35B1, ANGPTL4, ARRB1, POLE2, TEF, ATP2A3, TEX10, ARHGAP19, BTAF1, UROD, IDS, MTUS1, LNPEP, CHEK1, CAD, GPNMB, PRMT6, HAUS8, PDE4C, TOP2A, KIF11, CDCA8, TMEM64, KIF14, ARHGEF37, DMP1, PIK3AP1, HSD17B10, SAMSN1, PSMC3, ANXA5, RBL2, MYLIP, MCM10, NASP, CBX7, FAF1, KIF18A, NAB1, FBL, RHOU, TACC1, TTF2, BRIP1, DHCR24, CDCA7L, DNAJC9, ZWILCH, LIMK1, RDH5, PLA2G4A, IRF9, RNLS, FBXO30, CHIC1, ARL5C, UBA1, IRAK3, AIFM1, CXCL11, CAP2, UQCRC1, TRIT1, NCF2, NAA35, LARS1, PLEK, PSMD6, NCAPG2, GANAB, SARDH, SOX4, PSPH, STRC, SNRNP200, ELOVL5, RILP, NR1D1, PSMC1, EML6, BHLHE41, SLC2A3, TINAGL1, DNMT3A, TNIP2, BATF, NAA50, CMTM3, LPXN, USP4, CRACR2A, DEPDC1, C6, TAGAP, CHD4, PIAS4, CDKN1A, SPATA6, TRIM28, PRMT5, ARHGAP45, ANP32E, SRM, SEC13, DHX36, MFAP4, PHB1, MMP9, UQCRC2, NSD2, TSFM, STT3B, UGT8, PANK1, GRAP2, CENPQ, LOXL2, PNPLA3, DAZAP1, MRPL24, SKAP2, C1orf216, IDH3B, TICRR, CEBPB, LRRC28, GAB2, MTF2, GZMK, MLLT1, LARP6, KBTBD11, HCK, ABHD3, TPD52, CADM3, PDGFA, JDP2, FYB1, BHLHE40, CDCA7, SMC2, DAXX, LHPP, GRAMD2A, TRIP4, CRLF1, ZNRD2, ALPK1, DNMT1, NRROS, ARRDC1, NOA1, ACADSB, DLAT, EMC8, MPHOSPH6, TIPE1, NUMBL, RAB8B, CCT5, ADAMTSL5, TBC1D15, NUTF2, GMNN, PLEKHB2, DUT, ERAP1, HEPHL1, EML4, ZNF395, WBP2, ZNF367, FMN1, MOCS1, CCL2, THUMPD3, ECT2, PKD2, YOD1, GSN, CIT, DOT1L, SHMT1, ABCE1, CEBPA, DPYSL5, SERAC1, ANO6, VSIR, BAZ1A, AHNAK, FAM217B, ZSWIM5, SORBS1, SUCLG1, SUV39H1, CARD9, SH3BP1, EFNB3, ATP5MC3, CD99, MKI67, MRPS5, SHARPIN, FANCL, CXCL16, CPSF1, IQGAP3, SERPINB1, PCCA, FGL2, ZC3H15, SSH3, TMEM209, CAMKK1, SPDL1, CDCA2, PTPRC, PCGF5, SQSTM1, TIMM44, ARL11, XRCC5, C1S, SF3B3, TFRC, PARP4, NONO, BCS1L, COQ5, UBE2T, MFNG, BARD1, GTSE1, BORCS6, ARID5A, CDKN2A, CD200R1, SPI1, BANF1, SIK1, CKS1B, DUSP6, VWA5A, LCP2, CENPM, PPA1, AZIN1, STXBP3, HMGB1, NUCKS1, LIPC, SCN4B, S100A11, ABCF1, NUP35, WDR5, TCHP, RRM2, MAD2L1, RRM1, FARSA, COPS6, ABCB1, CLOCK, PCMTD1, CSF1, TNC, SUSD3, LPCAT2, RALGPS2, FANCI, NCF4, CXCR4, C2, MMP20, PYCR1, CDCA5, MAD1L1, TACC3, CSF3R, AIG1, WIPF1, ITM2C, MELK, RAD54L, LENG8, TLR5, BGN, MVP, AAAS, IDH1, CTSD, PLEKHA4, SLIT2, STAT3, CKAP2L, DCK, ARID1B, NRBP2, GUCY1A1, DSN1, NFKBIE, SP110, RFC4, PCNA, FAS, CX3CR1, DCAF12, DDX11, PAQR5, TLR2, PLK3, ZMYND19, AEBP2, DGLUCY, MEX3B, SPC25, NEK6, ACOT2, GRAP, PTTG1, TTYH3, SNRPG, PTPN22, IGSF6, RBBP4, CHAF1A, CCDC51, YARS1, PLCXD3, PLCXD2, SNRPE, S100A10, ABLIM3, PITRM1, TLR4, ANXA2, ANKLE1, PBK, SYNM, PSTPIP2, PSMC5, ENTPD1, TPPP3, PRODH, CBX3, PHGDH, HAUS1, TONSL, GAS7, MPP2, RHBDD1, LRMDA, PROS1, MRPS26, GPR132, FGD1, GNA12, EYA4, ACOD1, CENPE, GSAP, ITM2B, SIRT1, TTLL4, ELOVL6, BUB3, ARHGDIA, RNF130, PMEL, IRF1, COL4A1
Column: 41467_2017_2395_MOESM4_ESM.xlsx-Conserved_gene_signature-Gene
Caption: furzeri (b) and mouse (c). The corresponding test statistics are provided in Supplementary Data **1**  Supplementary Data 1

Paper: PMC5790807
